Paper: PMC9623881
Gene lists read by software from the paper's tables and supplementary files (Rummagene). Names were converted to human gene symbols, whatever the organism studied; row order is not kept.

Column: Data_Sheet_1.xlsx-Table_S12-Table_12_Candidate_genes_previously_reported_to_be_highly_associated_with_domestication_and_its_traits
Caption: Friesian sheep (EFS) from Beijing Aoxin Animal Husbandry Co., LTD., China, for whole-genome resequencing (**Supplementary Table S1**)  Click here for additional data file
Genes (79): ABCB7, ANKRD49, ANO9, ARID1B, ATRX, B4GALNT4, BPIFB2, BPIFB3, BPIFB4, BPIFB6, CD226, CHCHD6, CHMP4B, COMMD4, CUX1, CYSLTR1, DOCK9, EFCAB8, EFHC2, EIF2S2, EPB41L5, EXOC6B, FGF16, FSIP2, GLI2, GPR173, GPR83, HIBCH, IFITM5, IL33, INPP1, IQSEC2, IRF2BP2, IZUMO1R, KDM5C, LHX8, MAN2C1, MBIP, MBOAT2, MRE11, MYH7B, MYO3B, NEIL1, NLRP6, PADI1, PADI3, PADI4, PANK2, PGGHG, PKP3, PLEKHA5, POLA1, POU3F4, PROCR, PSMD13, PTPN4, PTPN9, RALY, RCOR1, RFX3, RIPPLY2, RNF24, RXFP2, SH3D19, SIGIRR, SIN3A, SIRT3, SLC44A5, SMOX, SNUPN, SUN5, TRAF3, TREM1, TREM2, TREML1, TRPC4AP, TXNRD3, WDR36, ZDHHC15

Column: Data_Sheet_1.xlsx-Table_S13-Unnamed_7
Caption: Friesian sheep (EFS) from Beijing Aoxin Animal Husbandry Co., LTD., China, for whole-genome resequencing (**Supplementary Table S1**)  Click here for additional data file
Genes (23): ALAS2, AR, ARID1B, CCL25, CERS4, CHMP4B, CYSLTR1, GLI2, HIBCH, HS6ST1, INPP1, MAN2C1, MBOAT2, PADI3, PANK2, PFKFB1, RXFP2, RYK, SIN3A, SMOX, TRAF3, TREM2, UGGT1

Column: Data_Sheet_1.xlsx-Table_S14-Unnamed_7
Caption: Friesian sheep (EFS) from Beijing Aoxin Animal Husbandry Co., LTD., China, for whole-genome resequencing (**Supplementary Table S1**)  Click here for additional data file
Genes (11): ALAS2, CCL25, CERS4, GLI2, HIBCH, HS6ST1, MAN2C1, MBOAT2, PANK2, PFKFB1, SMOX
